Paper: PMC11079668
Source: Rummagene, which extracts columns of genes from supplementary tables. Genes are given as human symbols even where the study used another organism, and not in the table's order.

Column: pbae010_supplemental_file.docx-0-Gene
Genes (6): IFNG PDCD1 CTLA4 CD8A CD274 LAG3
